Paper: PMC3916313
Source: Rummagene, which extracts columns of genes from supplementary tables. Genes are given as human symbols even where the study used another organism, and not in the table's order.

Column: 1755-8794-7-8-S9.xlsx-Table_S6-Unnamed_6
Caption: be genetically influenced, we performed a genome-wide SNP association analysis for each of the 1,**9**  Additional file 9: Table S8Information for the 17 SNPs that were identified as potential methylation-mediated relationships between genotype and EOC risk  Click here for file
Genes (12): AFDN, ALK, CCDC146, CLVS1, KALRN, KLHL29, PLEKHA7, TIE1, TSPEAR, UNC13C, USH2A, ZHX2

Column: 1755-8794-7-8-S3.xlsx-Table_S1-Unnamed_1
Caption: an orthogonal array validation, eight CpGs with a broad spectrum of percent methylation (range; 0.11-0.7**3**)  Additional file 3: Table S2Pyrosequencing methylation assay and correlation with Illumina 27 K methylation beta values  Click here for file
Genes (8): BTBD3, CYP2E1, DUSP22, GSTT1, MEST, NLRP2, SLC5A1, TDG

Column: 1755-8794-7-8-S7.xlsx-Table_S4-Unnamed_6
Caption: dosage model to each of these CpGs and each of 503,502 SNPs, we identified 42**7**  Additional file 7: Table S6Information for the 28 SNPs that were significantly associated with EOC case/control status  Click here for file
Genes (19): ADAM23, AFDN, ALK, CCDC146, CLVS1, CPM, IL1RAP, KALRN, KIF6, KLHL29, MAST4, PLEKHA7, POU3F2, SMG6, TIE1, TSPEAR, UNC13C, USH2A, ZHX2

Column: 1755-8794-7-8-S6.xlsx-Table_S3-Unnamed_6
Caption: pairs with genome-wide statistical significance (FDR; q <0.10) (step 2 Figure 1C, Additional file **6**)  Additional file 6: Table S5Statistically significant CpG/SNP pairs obtained from examining the association between methylation and genotype. Results obtained for non-statistically significant CpG/SNP associations are available from the authors upon request  Click here for file
Genes (167): AACS, ADGRE3, AIM2, ALDH1A1, ALOXE3, ANP32D, APOBEC3B, ARF4, ARHGAP26, ARID1B, ATG10, ATP13A4, BCAS2, BCL2, BRD7, C10orf95, C5orf15, CCL5, CDKL1, CENPE, CFAP298, CHEK2, CLDN12, CMTM6, CSDE1, CSNK1G3, CXCL16, CYP2A13, DDOST, DEFA4, DHRS7B, DIAPH2, DMC1, DNAJC7, DUSP15, EI24, ERBIN, ERCC6, EVI2B, EXTL2, FAM204A, FAM8A1, FBXO38, FECH, FKBP1A, FOXG1, FOXI1, G6PC2, GALNT10, GPAT3, GPR107, GPR148, H4C11, H4C6, HACE1, HFM1, HMGB2, HOOK3, HUNK, IARS2, IL17F, IL17RD, INPP5A, INTS3, ITSN2, KCNMB1, KCNV2, KEL, KIF18A, KLHL20, KRT18, LIAS, LOX, LRPPRC, LTB4R2, MCFD2, MGMT, MINDY1, MLN, MMADHC, MMS22L, MRPL3, MRPL37, MT1X, MT3, MTCL2, MTERF2, MTRES1, NAXE, NDUFB10, NHERF4, NMT2, NSD3, NUP88, OCM, ORC1, OTUB1, PAFAH1B1, PARP16, PCDH1, PDE1B, PDLIM5, PEX14, PEX2, PFDN4, PHLDA2, PHOX2A, PIK3CD, PIPOX, PKD1, PMVK, PRKAG2, PRKD1, PRKX, PYGL, RAB3D, RASSF3, RBBP5, RBM12, RCC2, RDH14, RRAGA, RXYLT1, SCARB2, SCO1, SEMA6B, SFRP1, SH3BGRL2, SLC66A3, SLC6A20, SMAD2, SNX14, SPAG16, SPTLC1, STAB1, STK36, SULT1C2, SUPT20H, SYNE3, TAF15, TBC1D1, TCP1, TGFB3, THSD1, TLL1, TMOD4, TNFAIP3, TOLLIP, TPM2, TSPAN12, TSPAN15, UBE2D2, UBE2T, UCKL1, VRK3, WBP2, WNT5A, WNT9B, ZBTB11, ZBTB16, ZFYVE19, ZNF197, ZNF212, ZNF354C, ZNF571, ZNF75D, ZNHIT1

Column: 1755-8794-7-8-S6.xlsx-Table_S3-Unnamed_17
Genes (166): ABCA13, ABCB5, ACOT9, ADAM23, ADAMTS17, ADH1B, AFDN, AKAP6, ALK, AMER3, ANK2, ANK3, APEH, ARAP1, ARHGAP18, ARHGAP6, ASPM, ASTN2, ATXN1, BAZ2A, BBS9, C14orf132, CALHM3, CAMTA1, CASP8, CCDC146, CCDC88C, CDH4, CDH8, CELSR3, CEP85L, CES5A, CFAP69, CFAP91, CFHR5, CHST11, CHST5, CIMIP4, CLDN12, CLVS1, CPM, CPNE4, CPZ, CSMD1, CYP2B6, DCLK1, DLG2, DPP6, DYM, DYNLT5, DYRK1B, ERMARD, F13B, FHIT, FRMPD4, GABRG3, GALNT16, GOLGA3, GRIP1, GTPBP10, HDAC4, HECW2, HERPUD2, HPGD, IFT52, IHO1, IL1RAP, IL1RAPL1, IRAG2, KALRN, KCNMA1, KIF6, KIRREL3, KLHL29, L1TD1, LAMA5, LEUTX, LRMDA, LYRM1, MANSC1, MAST4, MBNL1, MPZL3, MS4A3, MUC16, NEO1, NFATC4, NFIA, NMT1, NR3C1, PCDH11X, PCSK6, PGM1, PHF21B, PITPNC1, PKHD1, PKIB, PLEKHA7, PLPP4, PNOC, POU3F2, PRKAR2A, PRKN, PRLR, PRPSAP2, PTPRT, RDH13, RGS7, RHOH, RHOU, RIMS2, RMDN1, ROBO2, RORA, RUNX1, SEMA3C, SHC4, SLC14A2, SLC15A1, SLC16A2, SLC25A21, SLC26A6, SLC6A1, SLC8A1, SLCO4A1, SMG6, SOX5, SP110, SPINT3, SRGAP1, STARD13, STX16, TAF3, TCF7L1, TENM4, TEX2, TIAM1, TIE1, TM4SF4, TMEM132D, TMEM135, TMEM150C, TMEM231, TMPRSS15, TNIK, TNS1, TRAPPC12, TSPEAR, TUSC3, UNC13C, UQCRC1, UQCRQ, USH2A, USP4, VRK2, WDR36, WDR72, WFDC11, WFDC13, WSCD2, WWOX, WWP1, ZFYVE19, ZHX2, ZMAT4, ZZEF1

Column: 1755-8794-7-8-S4.xlsx-Table_S2-Unnamed_3
Caption: The study population considered here consisted of **4**  Additional file 4 Table S3 Information for the 1,993 differentially methylated CpGs between EOC cases and controls  Click here for file
Genes (1723): A2ML1, AACS, AAMDC, AARS1, ABCC1, ABCD3, ABCG1, ABHD12B, ABHD2, ABHD6, ABITRAM, ACAA1, ACAD8, ACBD5, ACIN1, ACO1, ACSM1, ACSM3, ACSS2, ACTA2, ACTC1, ACTL7A, ACTN1, ACTR2, ACTR6, ADA, ADAM22, ADAMDEC1, ADAMTS1, ADAMTS19, ADAMTS3, ADAMTSL1, ADCY1, ADCY4, ADCY6, ADD2, ADGRE3, ADGRF4, ADH5, ADHFE1, ADPRH, ADRB2, AGO1, AGO2, AIFM2, AIM2, AK9, AKAP5, AKAP9, AKR1A1, AKR1D1, ALAD, ALDH1A1, ALDH5A1, ALG14, ALG5, ALKBH4, ALKBH8, ALOX5AP, ALOXE3, ALX4, AMBP, ANKMY2, ANKRD10, ANKRD26, ANKRD60, ANP32D, ANXA11, AP1AR, AP2S1, AP3B1, APAF1, APC, APC2, APOA1, APOBEC3B, APTX, AQP5, ARF3, ARF4, ARF6, ARHGAP1, ARHGAP26, ARHGAP42, ARID1A, ARID1B, ARID3A, ARIH2, ARL13B, ARL5B, ARL6, ARL6IP1, ARL6IP6, ARMCX4, ASAH1, ASB8, ASL, ASNS, ATAD2, ATAD3A, ATG10, ATG16L1, ATM, ATP11B, ATP13A4, ATP1A1, ATP1B4, ATP2A3, ATP5IF1, ATP5MG, ATP5PO, ATP6V0B, ATP6V0E1, ATP6V1A, ATP6V1E1, ATP9A, ATP9B, ATRN, ATXN1, AUH, AUP1, AUTS2, AVEN, B3GALT1, B3GNT5, B3GNT6, BAD, BAG2, BASP1, BBS10, BBS4, BCAM, BCAS2, BCCIP, BCL10, BCL2, BCL2L13, BCL6, BCO2, BCR, BCS1L, BEND2, BHLHE41, BICD2, BICDL1, BIN2, BKGD, BLMH, BLOC1S1, BLOC1S2, BMP1, BMP10, BMP3, BMPR1A, BNIP2, BNIP3L, BOP1, BRAF, BRCA1, BRD7, BRF1, BRI3, BRINP2, BRINP3, BRIP1, BRK1, BSDC1, BTBD3, BUD23, C10orf95, C11orf42, C12orf43, C14orf119, C19orf18, C19orf53, C1D, C1QTNF7, C1RL, C1orf35, C5AR2, C5orf15, CA1, CA9, CAAP1, CABYR, CACNG1, CADM1, CALHM5, CALM2, CAMP, CAPRIN1, CAPS2, CAPZB, CARMIL1, CASD1, CASP8, CASP8AP2, CAV1, CBLN2, CBX3, CCDC102B, CCDC12, CCDC171, CCDC198, CCDC32, CCDC42, CCDC62, CCDC77, CCDC88A, CCL2, CCL23, CCL5, CCN2, CCN4, CCNB1IP1, CCNB2, CCND1, CCNDBP1, CCNG2, CCNJ, CCNT1, CCNY, CCR1, CCT5, CCT6B, CD2BP2, CD320, CD37, CD3E, CD59, CDH26, CDK12, CDK5, CDK8, CDKL1, CDKN2A, CDKN2B, CDKN2D, CDON, CEACAM19, CEACAM4, CEMIP2, CENPA, CENPE, CEP250, CEP57L1, CEP63, CEP83, CERT1, CES2, CFAP298, CFAP57, CGAS, CGNL1, CHAMP1, CHD1L, CHEK1, CHEK2, CHFR, CHGA, CHI3L1, CHI3L2, CHMP2A, CHMP5, CHORDC1, CHPT1, CHRNB2, CILK1, CISD1, CLASP2, CLDN12, CLEC12A, CLEC5A, CLGN, CLIP4, CLNS1A, CLPTM1, CMSS1, CMTM6, CNGB3, CNIH1, CNKSR3, CNN3, CNNM2, CNOT1, CNOT4, CNOT6, COA4, COA8, COG7, COL11A1, COMMD1, COMMD8, COPG2, COPS2, COPS5, CORO1B, CORO2B, COX11, COX15, COX16, COX6B1, COX7A2, CPA4, CPD, CPNE7, CPSF6, CRABP1, CRCP, CREBL2, CREM, CRH, CSDC2, CSDE1, CSNK1G1, CSNK1G3, CST7, CSTB, CSTF3, CTCF, CTDSPL2, CTH, CTIF, CTNND1, CTPS2, CTR9, CTSG, CXCL16, CXXC1, CYB561, CYB5R4, CYBA, CYBC1, CYFIP1, CYP24A1, CYP2A13, CYP2E1, CYP2R1, DACH1, DACT1, DAPK3, DARS2, DAXX, DBNDD2, DBT, DCAF4L2, DCAF8, DCTPP1, DDA1, DDOST, DDX10, DDX19A, DDX50, DEDD2, DEFA4, DEFB126, DEGS1, DENND2D, DEPP1, DERL1, DGCR8, DGKG, DGKQ, DHFR2, DHODH, DHRS1, DHRS3, DHRS7B, DHX36, DHX57, DIAPH2, DIO2, DIRAS1, DLD, DLEC1, DLGAP5, DLK1, DLL3, DLX2, DLX5, DMC1, DMD, DMRTC1, DMXL2, DNAJC27, DNAJC28, DNAJC7, DND1, DNHD1, DNPH1, DNTTIP2, DONSON, DPCD, DPH6, DPPA3, DPY19L3, DRAP1, DRC4, DRC9, DSTN, DUSP15, DYNC1H1, DYNLT1, DYRK3, DYSF, DZIP1L, DZIP3, E2F3, ECE1, ECSIT, EDARADD, EDEM3, EFCAB13, EFHD1, EGFL7, EGR4, EI24, EIF1B, EIF2AK2, EIF2B3, EIF3A, EIF3C, EIF3E, EIF3K, EIF4ENIF1, EIF5A, ELK3, ELMO2, ELOVL3, ELP3, EMC1, EMC4, EML4, ENG, ENPP5, EPHB1, EPHB3, EPM2AIP1, EPN3, EPRS1, EPS15, EPS8L1, ERAL1, ERBB2, ERBIN, ERCC5, ERCC6, ERI1, ERLIN1, ESAM, ESR1, ESYT3, ETFB, ETNK1, EVI2B, EXO1, EXOC7, EXTL2, EZH1, F12, F2R, F3, F8, FAH, FAIM2, FAM114A2, FAM120A, FAM135B, FAM167B, FAM180A, FAM204A, FAM216A, FAM234A, FAM3C, FAM43B, FAM8A1, FAN1, FANCD2, FANCF, FARP2, FBL, FBXO28, FBXO38, FBXW8, FCAR, FCF1, FCGR2A, FCRL4, FCSK, FDPS, FECH, FERMT3, FGF5, FGF9, FH, FHIP1B, FIGNL1, FKBP1A, FKBP2, FKBP5, FLNC, FLRT3, FLT1, FMC1, FMO3, FMO4, FNDC11, FNTB, FOLR1, FOXE3, FOXG1, FOXI1, FOXL1, FOXN1, FOXN4, FOXP3, FRA10AC1, FRMD1, FRS3, FSAF1, FSTL5, FTSJ3, FXYD3, FXYD5, FXYD6, FYCO1, FZD3, G6PC2, GABPA, GABRA3, GADL1, GALNT10, GALNT4, GARIN3, GAS6, GATD1, GBA1, GCA, GCC2, GCKR, GCNT3, GCNT4, GCSAM, GDF3, GEMIN5, GFI1B, GIPR, GLE1, GLMP, GLO1, GLS, GLT8D2, GLTP, GMFG, GMPS, GNB1L, GNG10, GNG5, GNPTAB, GOLGA2, GOLM1, GOLPH3, GOLT1A, GON4L, GORASP1, GOSR1, GOSR2, GOT2, GP5, GPAM, GPAT3, GPC2, GPC5, GPD1L, GPHRA, GPN1, GPR107, GPR148, GPR155, GPR156, GPR3, GPR4, GPR61, GPR63, GPR84, GPSM3, GPT2, GRAMD2B, GRB7, GRIA4, GRIN2A, GRPEL1, GSDMB, GSS, GSTA3, GSTA4, GSTM4, GSTO1, GSX2, GTF2A2, GTF3C2, GTSF1L, GUF1, GYPC, H2AC11, H2AC13, H2AC17, H2AC21, H2AZ1, H3C7, H4C11, H4C13, H4C6, HACE1, HACL2, HADH, HARS2, HASPIN, HAT1, HAUS4, HAUS6, HAX1, HDAC8, HDGF, HDLBP, HELB, HERC3, HEXIM1, HFM1, HIGD2A, HILPDA, HINT1, HK2, HLA-DOA, HLA-DPB1, HMGA1, HMGB2, HNRNPA0, HNRNPA3, HNRNPC, HNRNPM, HOOK3, HORMAD1, HOXA1, HOXA11, HOXA7, HPS6, HRG, HSF2BP, HSPA13, HSPA14, HSPD1, HSPE1, HTN1, HUNK, IARS1, IARS2, ICAM1, ID1, IDE, IDH3B, IDI1, IER3, IER3IP1, IFI44L, IFIT2, IFIT5, IFRD1, IGSF6, IKBKE, IL10, IL17F, IL17RD, IL18RAP, IL1RAP, IL21R, IL26, IL2RA, IL36RN, IL4R, IL7R, ILDR1, ILF2, IMMP1L, IMPDH1, ING3, INIP, INPP1, INPP5A, INPP5B, INPP5D, INPP5E, INPP5F, INSIG2, INSR, INTS13, INTS3, INTS5, IPCEF1, IPO13, IPO4, IQGAP2, ISL2, ISOC2, ITFG2, ITGA11, ITGA4, ITGA6, ITGAL, ITGAV, ITIH1, ITM2C, ITPR2, ITSN2, JPT2, KALRN, KARS1, KAT2B, KAT7, KATNBL1, KBTBD6, KCNE2, KCNE4, KCNG1, KCNJ10, KCNK18, KCNK6, KCNMB1, KCNQ1, KCNRG, KCNV2, KCTD13, KCTD7, KDELR1, KDM1A, KDM3A, KDM5C, KEL, KIAA0232, KIAA1191, KIF14, KIF18A, KIF27, KIF2C, KIF5A, KIF9, KIFBP, KISS1, KL, KLC4, KLF12, KLF6, KLHL20, KLHL23, KLHL26, KLHL6, KLK10, KLK8, KMT2C, KMT2E, KRAS, KRIT1, KRT18, KRT2, KRT24, KRT9, KRTAP20-1, LAMA1, LAMB3, LAPTM5, LARS2, LATS1, LCE1B, LCN2, LCOR, LDB1, LDB2, LEO1, LIAS, LIMA1, LIMK2, LIMS1, LIMS3, LIN7A, LINS1, LIPF, LLGL1, LMAN1, LMBR1L, LMCD1, LMNB1, LMO2, LOX, LPL, LRFN5, LRIG1, LRP3, LRPPRC, LRRC32, LRRC8D, LRRFIP2, LRRN3, LRRTM3, LSM12, LSM14A, LSM2, LSM6, LST1, LTB4R2, LTK, LUC7L, LUC7L3, LUZP4, LXN, LY6E, LY6K, LYL1, LYZL4, LZIC, MAB21L2, MADCAM1, MADD, MAEA, MAGEL2, MAN1A2, MAN2C1, MANBAL, MANF, MAP1LC3A, MAP2K2, MAP2K5, MAPK15, MAPK8IP3, MAPRE1, MAPRE2, MARF1, MARK4, MATR3, MBP, MCFD2, MCM5, MCM6, MDH2, MDK, MDN1, ME2, MED17, MEIS3, MEOX2, METAP1, MFAP4, MGAT4A, MGMT, MGST2, MICU1, MIMS2, MINDY1, MIS18A, MITF, MLLT11, MLN, MLST8, MMAB, MMADHC, MMS22L, MNS1, MOB4, MOCS2, MORN2, MPPED1, MRO, MROH7, MRPL3, MRPL33, MRPL35, MRPL37, MRPL40, MRPL42, MRPL46, MRPS17, MRPS21, MRPS25, MRPS31, MRPS9, MSANTD3, MSH4, MSRB2, MSTO1, MSX2, MT1E, MT1F, MT1X, MT3, MTCH2, MTCL2, MTERF2, MTIF2, MTMR4, MTO1, MTRES1, MTREX, MTURN, MUC1, MYEF2, MYH10, MYH6, MYH9, MYL1, MYO1B, MYO1F, MYO7A, MYOF, NAA25, NAA38, NABP2, NAE1, NAXE, NBN, NCAPD3, NCOA3, NCOA6, NDE1, NDST3, NDUFA12, NDUFAF2, NDUFAF6, NDUFB10, NDUFB2, NDUFB6, NDUFB8, NDUFB9, NDUFC2, NDUFS5, NDUFS7, NEDD8, NEGR1, NEIL2, NEIL3, NET1, NEU1, NFATC2, NGRN, NHEJ1, NHERF4, NIPAL1, NIPAL2, NISCH, NKX3-2, NLRX1, NMD3, NME9, NMT2, NOD2, NOL10, NOMO2, NOP10, NOP58, NPEPPS, NPHS2, NPM1, NPY2R, NREP, NSD3, NSDHL, NSFL1C, NSG2, NSL1, NSMAF, NSUN6, NTS, NUAK1, NUCB2, NUDT15, NUP107, NUP35, NUP88, NXPE3, NXT1, OCM, OGT, OIP5, OLFML2B, OLIG3, OMG, OR10J1, OR2B6, OR7C1, ORC1, ORC2, OSBP, OSBPL11, OSBPL2, OSBPL7, OSER1, OSR1, OTUB1, OTUD4, OTUD6B, OVOL1, P2RY11, P2RY14, P2RY2, P3H4, P4HA3, P4HTM, PACSIN1, PAFAH1B1, PAFAH2, PAGE5, PAK4, PAN2, PANK1, PANK2, PAQR8, PARP11, PARP16, PARP9, PBK, PCDH1, PCDH20, PCDH9, PCDHAC1, PCGF6, PCK1, PCK2, PCM1, PCOLCE, PDE1B, PDE7B, PDE8A, PDGFC, PDHX, PDIA3, PDLIM5, PDRG1, PDXP, PEG10, PES1, PEX11A, PEX11B, PEX14, PEX16, PEX2, PEX26, PEX3, PFAS, PFDN4, PFDN5, PGLS, PHC1, PHF5A, PHLDA1, PHLDA2, PHOX2A, PHYHD1, PI15, PI4KA, PIGF, PIGK, PIGL, PIGO, PIGP, PIGS, PIGZ, PIK3CD, PIK3R3, PIK3R4, PIP4K2C, PIP5K1A, PIP5K1B, PIP5KL1, PIPOX, PITX1, PIWIL2, PKD1, PKD2, PKIB, PLA2R1, PLAUR, PLCB1, PLCXD2, PLEKHA8, PLEKHB2, PLEKHF1, PLEKHF2, PLIN1, PLLP, PLPPR2, PLXDC1, PMM2, PMVK, PNN, PNRC2, POGZ, POLG2, POLH, POLR2G, POLR3A, POLR3C, POLR3K, POMT2, POP1, POR, POU2F2, POU3F3, PPFIA3, PPHLN1, PPIB, PPIG, PPIH, PPIL3, PPME1, PPP1R12A, PPP2CB, PPP2R5A, PPP2R5C, PPP2R5D, PPP3CB, PPP5C, PPWD1, PRDM1, PRDM10, PRDM16, PRDM4, PRF1, PRICKLE3, PRKAB1, PRKAG2, PRKAR1B, PRKCG, PRKCI, PRKD1, PRKX, PRMT1, PRMT7, PROCA1, PRPF19, PRPF6, PRPF8, PRR11, PRRX2, PRXL2A, PSKH1, PSMB4, PSMC6, PSMD14, PSMD3, PSMD8, PSME3, PSRC1, PTBP2, PTER, PTGDR, PTGES2, PTGS2, PTH1R, PTK2, PTP4A1, PTPDC1, PTPN22, PTPRO, PTPRR, PTTG2, PYGL, PZP, QPCTL, QRSL1, RAB11A, RAB1A, RAB30, RAB32, RAB36, RAB3D, RAB8B, RAB9A, RABIF, RAD23B, RAD50, RAD51B, RAE1, RAF1, RALA, RALB, RALGAPB, RALGDS, RANBP2, RANBP9, RANGAP1, RAP1A, RAPGEFL1, RARA, RARS1, RASSF3, RASSF4, RASSF8, RB1, RB1CC1, RBBP5, RBBP8, RBFA, RBM12, RBMS1, RBSN, RCC2, RD3, RDH11, RDH14, RDM1, RDX, RECK, REEP2, REG1B, REXO2, RFC3, RFC4, RFC5, RFFL, RFT1, RGS4, RHOA, RHOH, RHOT2, RHOU, RIGI, RIPK2, RIPK3, RIPOR2, RLF, RLN1, RND1, RND3, RNF103, RNF13, RNF182, RNF38, RNF40, RNF6, RNGTT, RNPEP, ROBO4, RPF1, RPL14, RPL15, RPL19, RPL22, RPL29, RPL3, RPL32, RPL34, RPL38, RPL9, RPLP2, RPP38, RPS18, RPS19, RPS19BP1, RPS2, RPS3, RPS4X, RPS7, RPTOR, RPUSD2, RPUSD3, RPUSD4, RRAGA, RRAS, RSPH3, RXFP4, RXYLT1, RYR2, S1PR5, SACS, SAE1, SAMD10, SAMD12, SAP18, SARNP, SART3, SAXO6, SCARB2, SCG3, SCN1B, SCO1, SCO2, SCRT2, SCYL1, SDC3, SDHD, SEC11A, SEC14L4, SEC23IP, SEC24B, SEC24C, SEC24D, SEC61A1, SEC61B, SEC62, SEL1L, SELENON, SELL, SEMA6B, SEMG2, SENP5, SENP7, SERPINB2, SERPINE2, SERTAD1, SESN1, SETD6, SFRP1, SFRP2, SFRP4, SGCB, SGO1, SGPP1, SGSM3, SGTB, SH2B3, SH3BGRL2, SH3YL1, SHISA5, SHMT2, SIDT1, SIGLEC12, SIGLEC5, SIGLEC6, SIK2, SIRPB2, SIRT4, SIRT5, SLA, SLA2, SLAMF8, SLC16A6, SLC17A7, SLC19A2, SLC19A3, SLC1A3, SLC24A2, SLC24A5, SLC25A2, SLC25A21, SLC25A22, SLC25A3, SLC30A5, SLC31A1, SLC35A1, SLC35A3, SLC35E3, SLC35F2, SLC43A1, SLC43A3, SLC4A4, SLC50A1, SLC60A1, SLC61A1, SLC66A3, SLC67A1, SLC6A20, SLC7A7, SLCO5A1, SLMAP, SMAD2, SMARCA4, SMARCB1, SMARCD1, SMARCD3, SMC2, SMPD1, SMURF2, SNCA, SNCB, SNRPA, SNRPB, SNRPC, SNRPD1, SNTA1, SNTB2, SNUPN, SNX1, SNX11, SNX14, SNX6, SOCS2, SOD1, SOD2, SON, SORT1, SOS2, SOSTDC1, SP1, SP110, SPAG16, SPAG5, SPAG7, SPATA1, SPRTN, SPSB1, SPTLC1, SRGAP1, SRP54, SRP72, SRPRB, SRSF4, SSBP1, SSH3, SSR2, ST3GAL4, ST3GAL6, STAB1, STAC3, STARD13, STARD4, STARD5, STAT5B, STK3, STK36, STK39, STON1, STX10, STX18, STYX, SULT1C2, SUPT20H, SUPT7L, SURF1, SUZ12, SVIL, SYDE1, SYN2, SYNCRIP, SYNE3, SYNPO2, SYT17, SYT7, TACC2, TACO1, TAF10, TAF13, TAF15, TAF1A, TAF6L, TAF7, TAGLN2, TAL2, TANK, TARDBP, TAS2R5, TAX1BP1, TBC1D1, TBC1D19, TBC1D31, TBCE, TBK1, TBX1, TBX6, TCEAL2, TCF7L2, TCP1, TCTA, TDRD3, TEAD2, TEX9, TFAP2B, TFG, TFPI, TFRC, TGFB2, TGFB3, TGFBR2, THAP3, THAP7, THBS4, THG1L, THSD1, TIGAR, TIGD1, TIGD3, TIMELESS, TIMM17B, TIMM8B, TIMM9, TKFC, TLE6, TLL1, TLR3, TM2D3, TM7SF3, TMC6, TMC8, TMCO1, TMED4, TMEM101, TMEM106B, TMEM119, TMEM126A, TMEM14B, TMEM14C, TMEM17, TMEM176B, TMEM184C, TMEM243, TMEM254, TMEM256, TMEM268, TMEM38B, TMEM45A, TMEM50B, TMEM59, TMEM68, TMEM71, TMEM9, TMEM94, TMEM9B, TMF1, TMOD4, TMX4, TNF, TNFAIP3, TNFRSF10A, TNFRSF10C, TNFRSF8, TNFRSF9, TNFSF10, TNFSF12, TNFSF8, TNFSF9, TNP2, TNRC6A, TOLLIP, TOMM7, TOP2A, TOR1AIP1, TOR1AIP2, TP53BP1, TPM2, TPRKB, TPST1, TRADD, TRAF1, TRAPPC6B, TRIM13, TRIM23, TRIM35, TRIM38, TRIM40, TRIM9, TRIP11, TRMU, TRNAU1AP, TRUB1, TSACC, TSGA13, TSN, TSPAN12, TSPAN15, TSPYL4, TSSK6, TTC1, TTC12, TTC19, TTC9C, TTF1, TTI2, TTL, TTPAL, TWIST1, TXNDC2, TXNL1, TYW1, U2AF1L4, UBA5, UBB, UBE2B, UBE2D1, UBE2D2, UBE2L6, UBE2N, UBE2T, UBE2V2, UBE3A, UBL7, UBP1, UBR1, UBR2, UBXN10, UBXN2A, UBXN8, UCHL3, UCKL1, UGGT1, UHRF1, UNC80, UNKL, UPF1, UQCC1, UQCRC2, USF1, USF2, USH1C, USP20, USP32, USP39, USP54, USP8, USPL1, UTP23, VAC14, VCP, VCPIP1, VDAC2, VEPH1, VEZF1, VGLL1, VILL, VNN2, VPREB1, VPS25, VPS41, VPS72, VRK3, VSIG4, VTA1, VWA5A, WASF3, WBP2, WDR20, WDR5B, WDR6, WDR77, WDSUB1, WEE1, WFDC12, WFDC2, WNT10A, WNT5A, WNT9B, WRAP53, XPA, XRCC1, XRN2, XYLT1, YBX2, YIPF1, YIPF2, YPEL5, ZBTB11, ZBTB16, ZBTB2, ZBTB26, ZBTB48, ZBTB6, ZBTB9, ZC2HC1A, ZC3H10, ZC3H11A, ZC3H18, ZC3HAV1, ZDHHC3, ZDHHC6, ZER1, ZFHX3, ZFP3, ZFP64, ZFP69B, ZFYVE19, ZGPAT, ZHX3, ZKSCAN3, ZMAT3, ZMYM2, ZMYND15, ZNF146, ZNF154, ZNF19, ZNF197, ZNF200, ZNF207, ZNF212, ZNF215, ZNF22, ZNF230, ZNF25, ZNF256, ZNF264, ZNF267, ZNF286A, ZNF318, ZNF324, ZNF331, ZNF354C, ZNF445, ZNF451, ZNF511, ZNF512, ZNF536, ZNF551, ZNF563, ZNF569, ZNF571, ZNF596, ZNF610, ZNF613, ZNF615, ZNF622, ZNF646, ZNF660, ZNF668, ZNF672, ZNF678, ZNF687, ZNF688, ZNF75D, ZNF804A, ZNF85, ZNF91, ZNFX1, ZNHIT1, ZRANB2, ZSCAN16, ZSCAN26, ZWILCH, ZZZ3

Column: 1755-8794-7-8-S8.xlsx-Table_S5-Unnamed_9
Caption: Figure 1C, Additional file 6. These 427 CpG-SNP pairs constituted 377 unique SNPs and 1**8**  Additional file 8: Table S7Information for the 13 CpGs that were identified as potential methylation-mediated relationships between genotype and EOC risk  Click here for file
Genes (12): AIM2, ARID1B, ATG10, EVI2B, HMGB2, KCNMB1, LRPPRC, NAXE, STAB1, TAF15, TCP1, TMOD4
